Source: Rummagene, which extracts columns of genes from supplementary tables. Genes are given as human symbols even where the study used another organism, and not in the table's order.

Genes (6): DLD SDHA MDH2 CS OGDH DLST
Column: mmc2.xlsx-fig2D-HCT116; mmc2.xlsx-fig2D-SW620

Paper: PMC12791878
